Paper: PMC2884073
Source: Rummagene, which extracts columns of genes from supplementary tables. Genes are given as human symbols even where the study used another organism, and not in the table's order.

Column: v1.xml-Table_2-Unnamed_3
Genes (25): PRTFDC1, CARS1, SOX5, TSHZ2, OSBPL5, TTC12, DHRS3, CPM, ZNF532, KCNMA1, OXTR, BBX, CPAMD8, EXOC6B, SLC2A14, SLC9A8, ABCB1, FAM81A, CAT, GRAMD2B, EPHB1, SOCS6, KLHL42, FHIT, SLC37A3

Column: v1.xml-Table_3-GENE
Genes (6): DNAH6, CPE, FGF14, CDH11, DNASE2B, SLC10A2

Column: v1.xml-Table_4-Unnamed_3
Genes (14): ZBTB21, CMC1, KCNA3, ZCWPW2, GATA4, ID4, CCBE1, ABCB5, SYNE1, CD53, TMTC4, ARL6IP5, PRKCA, ADCY3
